Paper: PMC13656752
Gene lists read by software from the paper's tables and supplementary files (Rummagene). Names were converted to human gene symbols, whatever the organism studied; row order is not kept.

Column: v1.xml-Table_4-Gene
Genes (20): ACTB SI IL22 CCK EGF IGF1 ALPI GAPDH IL10 IL6 SLC15A1 SLC5A1 TLR4 IL17A B2M SLC6A19 TGFB1 TJP1 EGFR IGF1R

Column: v1.xml-Table_6-Unnamed_0
Genes (16): IL6 IL22 EGFR EGF IL1B TJP1 TLR4 SI IGF1 ALPI CCK IL17A SLC5A1 ATXN1L IL10 IGF1R
